Paper: PMC8864291
Source: Rummagene, which extracts columns of genes from supplementary tables. Genes are given as human symbols even where the study used another organism, and not in the table's order.

Column: Table_4.xlsx-Sup_tab_2_miRNA-mRNA-Unnamed_3
Caption: network comprising 696 negatively correlated interactions and inverted FCs (44 miRNAs and 444 mRNAs) (**Supplementary Table S4**)  MicroRNA and target-mRNA interactions retrieved from the integrative analysis, comprising the transcripts differentially expressed in MEC (excel file)  Click here for additional data file
Genes (419): GATC, KLF7, CABLES1, NOTCH3, SLC20A1, RAB7B, LUZP1, BRD4, BASP1, POFUT1, PUS7, AP2B1, CSF2RB, SMAD9, METTL8, MAPT, STX3, JADE1, NFIC, MBNL2, ASB1, FGL1, TMEM170B, NR2C1, TBC1D5, NFIB, ADAM8, CLEC10A, KREMEN2, SF3B3, PAICS, CDH19, SNTB1, USP14, EARS2, MAP4K4, VDR, FEM1B, STRBP, NECTIN1, NUCB2, CREB3, POGK, SPRED2, EZH2, DVL3, NBPF1, ACER3, DARS2, CKAP4, NRG1, GNG7, FERMT1, C2orf81, ZBTB47, MAOB, H2BC9, CAMSAP1, SOWAHA, TRIO, PCYT2, MACROH2A1, FKBP10, GBX2, STX6, MAP7D1, LY6E, TDG, SLC16A1, SLX4, SULF2, KDM7A, BICD2, DNM1, EXOC8, RAB12, KLHL25, ATP2B4, CERS6, MORC2, FN1, GPR160, PTBP3, PJA2, INTS7, ADNP2, URB2, CD276, EPS15, PSME3, CNST, CDCA8, BDKRB2, ABHD5, ATP6AP2, FGF13, RWDD2A, SRPK1, PDCD11, WIF1, CHERP, FSCN1, LETM1, SRGAP2, LMNB2, CCDC50, PRELID3A, TNC, E2F3, SGPP2, TENT5C, SLC39A6, TBC1D24, CFL1, TOP3A, ZNF707, STK38, HNRNPAB, ARHGAP1, ZBTB9, CLOCK, SLC35D4, KDM5B, FPGT, TAP2, ENTPD7, PTGFRN, ECE1, XTBD1, GPR142, TM6SF1, SH3PXD2B, PXDN, LONRF2, FAM117B, NCOA3, DIRAS1, SEC14L2, NACC1, NFASC, GPD1L, CCDC86, ATRN, GYS1, KRT74, KLF13, SPDEF, SORD, MAFG, WDR6, ZBTB16, NCDN, ADAR, TSPAN12, PHLDA3, CORO2A, FANCD2, ZNF202, PTGS1, ACVRL1, SLC44A1, RIMKLA, TMF1, CHKA, PNP, SLC30A2, LIFR, DET1, SPRY3, AGFG1, LSMEM2, CCNA2, SESN3, TTC13, ELF4, PBK, TANC2, TLCD4, LAPTM4B, INAVA, PPARGC1B, GDAP2, OSGIN2, PRRC2C, MAD2L1BP, ACTR5, ZBTB38, RCAN2, NSD2, ZCCHC14, VTI1B, SLC71A2, LATS1, CPLX3, SURF6, EEPD1, HYOU1, ACOT7, TAOK1, KCNE1, RPRD1B, P2RY6, MKI67, GM2A, RHBDF2, RINL, ISY1, MLLT11, CACNB2, UBE2J1, TRIM14, HEYL, ZNF609, PGM3, MEX3A, MXRA5, TOP1, KRAS, ENPP4, NLN, IL23A, CCNYL1, PCLAF, FNBP1L, SRD5A1, STARD4, PEDS1, HCAR1, GRM4, PGPEP1, RNF213, SLC35F6, ANAPC16, SUN1, MAFB, HIVEP1, PLPP5, VANGL2, DUSP6, JRKL, PIK3C2A, MRAP2, GMNC, YWHAG, TAF1A, UGCG, LAMC1, CELA2A, LCLAT1, ELAVL1, SLC45A3, FUT8, TP53, ADAM10, USP5, RNF40, MAP3K5, XPR1, PLXDC1, CSN1S1, LNPEP, ZYX, TENM1, WDFY2, LYSMD4, UBTF, DMD, IER5, KCNJ12, SH3PXD2A, SNX29, SSH1, JPT1, RBFOX2, GGA2, UCN2, INO80, KCNMA1, TMEM43, RASSF4, MICAL2, MGAT4A, MTMR6, MBOAT7, DPP4, GNL3L, TIGAR, PEAK1, GGT5, PRUNE2, ARFGEF3, SEPHS1, LAMC2, PCGF3, CCPG1, USP44, TBCD, RETSAT, FZD2, PLXNA1, LCTL, SMURF1, CLN6, CREBRF, SHC1, STAT3, SNX2, THBS2, DIP2A, SLC13A3, REEP5, MED1, FERMT2, FAM171B, CTTN, NGEF, SKP2, FGD6, CSTF2T, PAM, NPHP4, LRP8, SARAF, RAD51, ZC4H2, VANGL1, NHSL1, DDI2, RNASE13, EFNB1, TXNRD1, CBL, RNF130, SMPD3, STON2, ZDHHC18, HMG20A, CDCP1, POLI, CCDC102B, OAS3, DACH1, FBXO25, FGF11, TSKU, ARPC2, GINS1, CDCA5, TBC1D9, SLC39A8, SLC7A14, HAS3, TMEM79, OSBPL6, PYROXD1, OTUD3, SIPA1L2, BYSL, FANCA, KCNJ2, PLD1, NAV1, GRAMD4, FHIP2A, RACGAP1, MINK1, STRA6, UTP15, SLC31A1, CACTIN, ADAMTS14, B4GALT5, TRAM2, ERCC1, SNX27, GANC, SLC13A5, CPEB3, PHKG2, OLFML2A, ACSS2, PPP1R9A, TNFRSF25, IRF6, TESK2, CSNK1A1, MICAL3, SPATA2, RRP1B, ACTB, LZTS1, NUP93, NRP1, MLPH, CKM, KAT2B, ASB5, ANKHD1-EIF4EBP3, PTAR1, TTF2, ANO1, MCM4, GPATCH2, TAGLN2, DLG4, RCC2, ITPR2, CHST15, ABCA1, SMAD3, F12, CISD3, TOR1AIP2, ANK3, DIAPH3, GABRE, TNFAIP2, PTPN1, RRAGD
